Paper: PMC3598333
Gene lists read by software from the paper's tables and supplementary files (Rummagene). Names were converted to human gene symbols, whatever the organism studied; row order is not kept.

Column: 2045-5380-3-2.nxml--Gene
Caption: A total of 28 articles met inclusion criteria (Table **1**)  Demographic information, results and conclusions for GxE Studies of PTSDCRHR1DAT1FKBP5GABRA2SLC6A4RGS2COMTDRD4DRD2GCCRDBHDRD2, DAT1BDNF, DAT1, SLC6A4PACAP, PAC1
Genes (11): RGS2 DRD2 SLC6A4 FKBP5 SLC6A3 NR3C1 CRHR1 DBH COMT DRD4 GABRA2
